Source: Rummagene, which extracts columns of genes from supplementary tables. Genes are given as human symbols even where the study used another organism, and not in the table's order.

Genes (198): AGO2 AKT1 AKT2 AKT3 AR ATF3 BACH1 BCL6 BCR BMP4 BMP6 BRCA1 BRD2 CBFB CDX2 CEBPA CEBPB CEBPG CNBP CREB1 CREM CTCF CTNNB1 DDIT3 DDX5 DLX5 E2F1 E2F2 E2F3 E2F4 E2F6 E2F7 EGFR EGR1 EGR3 EGR4 ELK3 ELK4 ENO1 ESR1 ESR2 ESRRG ETS1 ETS2 ETV4 ETV5 FANCD2 FOS FOSL1 FOSL2 FOXD1 FOXM1 FOXO1 FOXO3 FOXO4 FOXP3 FUBP1 GATA1 GATA2 GATA6 GFI1 GFI1B GTF2I HES1 HIF1A HIVEP1 HMGA1 HMGA2 HNRNPK HOXA5 IFNB1 IFNG IGFBP1 IL1B IL4 IL6 IRF1 JAG1 JUN JUNB KAT2B KCNIP3 KLF2 KLF5 LEF1 LIN28A LIN28B LITAF LTF MAX MAZ MCPH1 MECP2 MEF2D MEIS1 MYB MYC MYF5 MYF6 MYOD1 NFAT5 NFATC1 NFATC2 NFE2L2 NFIB NFIC NFIX NFKB1 NKX2-5 NME2 NOTCH1 NR0B2 NR2C2 NR3C1 NR4A2 NR5A2 NRF1 NUCLEOLIN PA2G4 PAX2 PAX5 PAX8 PES1 PGR PITX1 POU2F1 POU2F2 PPARA PRDM1 PRKCA PTEN PUF60 PURA RARA RB1 RBL1 REL RELA RUNX2 RXRA SFPQ SMAD1 SMAD2 SMAD3 SMAD4 SNAI1 SOX2 SOX6 SP1 SP3 SP4 SPI1 SPIB SRSF1 STAT1 STAT3 STAT4 STAT5A STAT5B STAT6 TAL1 TBP TCF3 TCF4 TCF7 TCF7L2 TEAD4 TFAP2A TFAP2B TFAP2C TFAP4 TGFB1 THAP11 THRB TLR2 TLR4 TLR7 TLR8 TLX1 TLX3 TNF TNFSF12 TOPORS TP63 TP73 TRIM32 TWIST1 TXK USF1 VAV1 VDR YBX1 YY1 ZBTB7A ZEB1 ZEB2 ZNF202 ZNF300
Column: pone.0125222.s003.xls-Sheet1-Unnamed_1; pone.0125222.s005.xls-Sheet1-Table_4_The_304_TFs_miRNAs_involved_in_the_novel_disease_and_TFs_miRNAs_pairs; pone.0125222.s006.xls-Sheet1-PubMatrix
Caption: disease-TF pairs and 173 novel disease-miRNA pairs that were not reported before were obtained (**S2 Table**)  The 689 novel disease and TFs or disease and miRNAs pairs.(XLS)  Click here for additional data file

Genes (273): ADAR AHR AKT1 AKT2 AKT3 APEX1 AR ATF1 ATF2 ATF3 BACH1 BCL6 BCR BLVRA BMP2 BMP4 BMP6 BRCA1 BRD2 CBFB CCND1 CDC6 CDKN2A CDX2 CEBPA CEBPB CEBPE CIITA CNBP CREB1 CTCF CTNNB1 CUX1 DDIT3 DLX5 E2F1 E2F3 EGFR EGR1 EGR2 EGR3 ELF3 ELF4 ELK3 EN1 ENO1 EP300 ERF ERG ESR1 ESR2 ESRRA ESRRG ETS1 ETV4 ETV6 FANCD2 FLI1 FOS FOSB FOSL1 FOXJ1 FOXN2 FOXO1 FOXO3 FOXO4 FOXP3 FUBP1 FUS GABPA GATA1 GATA2 GATA3 GATA4 GATA6 GBX2 GFI1 GFI1B GLI1 GLI2 GLI3 GNRH1 HDAC1 HDAC4 HES1 HIF1A HMGA1 HMGA2 HNF1A HNF4A HOXA10 HOXA5 HOXB7 IFNB1 IFNG IGFBP1 IKZF1 IL1B IL2 IL6 ING1 IRF1 IRF2 IRF3 IRF4 IRF7 JAG1 JUN JUNB JUND JUP KDR KLF4 KLF5 KLF6 LEF1 LHX4 LIN28B LMO2 LTF MAX MECOM MECP2 MEF2A MEF2D MEIS1 MITF MLXIPL MMP3 MTA1 MYB MYBL2 MYC MYCN MYOD1 MYOG MZF1 NANOG NF1 NFAT5 NFATC1 NFATC2 NFIB NFIC NFIX NFKB1 NFKB2 NKX2-1 NKX2-5 NKX3-1 NME2 NOTCH1 NR0B1 NR1H2 NR1H4 NR1I2 NR1I3 NR2F1 NR2F2 NR3C1 NR4A2 NR5A2 NRF1 NUCLEOLIN ONECUT1 ONECUT2 OTX2 PARP1 PAX2 PAX3 PAX5 PAX6 PAX8 PBX1 PDLIM7 PDX1 PES1 PGR PHOX2A PHOX2B PITX1 PITX3 POU1F1 POU2F1 POU2F2 POU4F1 POU5F1 PPARA PPARG PRDM1 PRKCA PROP1 PTEN PURA RARA RARB RB1 RB1CC1 RBL1 RBMS1 RBPJ REL RELA REST RORA RPA1 RPA2 RUNX1 RUNX2 RUNX3 RXRA SFPQ SIX1 SLC22A1 SMAD1 SMAD2 SMAD3 SMAD4 SNAI2 SOX10 SOX18 SOX2 SOX9 SP1 SP2 SPDEF SPI1 SPIB SREBF1 SRF SRY STAT1 STAT3 STAT4 STAT5A STAT5B STAT6 TAL1 TBP TBPL1 TCF3 TCF4 TCF7L2 TFAP2A TFAP2B TFAP2C TGFB1 THRB TLR2 TLR4 TLR7 TLR8 TLX1 TLX3 TNF TNFSF12 TOPORS TP53 TP63 TP73 TWIST1 USF1 VAV1 VDR VHL WT1 XBP1 XRCC5 XRCC6 YY1 ZBTB16 ZEB1 ZEB2
Column: pone.0125222.s010.xls-Sheet1-Unnamed_1
Caption: we marked each TF with the associated diseases by the records in GeneCards database (**S9 Table**)  The disease information about TFs and miRNAs.(XLS)  Click here for additional data file

Genes (234): AHR AR ARHGAP35 ATF1 ATF2 ATF3 ATF4 ATF7 BCL6 BLVRA CEBPA CEBPB CEBPD CEBPE CNBP CREB1 CREM CTCF CUX1 DHX9 DLX5 E2F1 E2F2 E2F3 E2F4 E2F6 E2F7 EGR1 EGR4 ELF1 ELF3 ELK1 ELK3 ELK4 ENO1 EP300 ESR1 ESR2 ESRRA ESRRG ETS1 ETS2 ETV4 ETV5 FANCD2 FLI1 FOS FOSB FOSL1 FOSL2 FOXA1 FOXA2 FOXK2 FOXM1 FOXN2 FOXO1 FOXO3 FOXO4 FOXP3 FUBP1 GABPA GABPB1 GATA1 GATA2 GATA3 GATA6 GBX2 GFI1 GFI1B GLI1 GLI2 GLI3 GRHL1 GTF2I HDAC1 HDAC3 HES1 HIF1A HINFP HIVEP1 HMGA1 HNF1A HNF4A HNRNPK HNRNPL HOXA10 HOXA5 IGFBP1 IKZF1 ILF3 IRF1 IRF2 IRF3 IRF4 IRF7 IRF8 JUN JUNB JUND KCNIP3 KLF12 KLF4 KLF5 KLF6 KLF8 LEF1 LHX4 LITAF MAZ MECOM MEF2A MYB MYBL2 MYC MYCN MYOD1 MZF1 NCOA1 NFAT5 NFATC1 NFATC2 NFATC3 NFATC4 NFE2L2 NFIA NFIC NFYA NFYB NKX2-5 NME2 NOTCH1 NR0B1 NR1D1 NR1H4 NR2C1 NR2F1 NR2F2 NR3C1 NR4A1 NRF1 NUCLEOLIN ONECUT1 ONECUT2 OTX2 PA2G4 PAX2 PAX3 PAX5 PAX8 PBX1 PGR PHOX2B PITX1 POU1F1 POU2F1 POU2F2 POU4F1 POU6F1 PPARA PRDM1 PROP1 PUF60 PURA RARA RARB RARG RB1CC1 RBPJ REL RELA RELB RORA RPA1 RPA2 RPA3 RUNX1 RUNX2 RUNX3 RXRA SIN3A SIX1 SMAD1 SMAD2 SMAD3 SMAD4 SNAI1 SNAI2 SOX10 SOX2 SOX9 SP1 SP2 SP3 SP4 SPI1 SREBF1 SREBF2 SRF STAT1 STAT3 STAT4 STAT5A STAT5B STAT6 TBPL1 TCF3 TCF7 TCF7L2 TEAD4 TFAP2A TFAP2B TFAP2C TFCP2 THAP11 THRB TP53 TP53BP1 TP63 TWIST1 TXK USF1 USF2 VDR WT1 XBP1 XRCC5 XRCC6 YBX1 YY1 ZBTB16 ZBTB33 ZBTB7A ZEB1 ZNF148
Column: pone.0125222.s008.xls-Sheet1-Table_7_The_671_TF-TF_pairs
Caption: interactions between TFs. The total number of literature-supported interactions between TFs was 671 observed (**S7 Table**)  The 671 TF-TF pairs.(XLS)  Click here for additional data file

Genes (172): AKT1 AKT2 APEX1 AR ATF2 ATF3 BCL6 BLVRA BRCA1 CCND1 CDC6 CDKN2A CDX2 CEBPA CEBPD CIITA CREB1 CREM CTNNB1 DDIT3 E2F1 E2F4 E2F6 EGFR EGR1 EGR2 EGR3 ELF4 ELK1 ELK4 EN1 ESR1 ESRRA ETS1 ETS2 FOS FOSL1 FOXA2 FOXD1 FOXM1 FOXP3 FUS GATA1 GATA4 GFI1B GLI1 GNRH1 HDAC4 HES1 HIF1A HMGA1 HMGA2 HNF1A HNF4A HNRNPK HOXA10 HOXB7 IFNB1 IFNG IGFBP1 IL1B IL2 IL6 IRF1 IRF2 IRF3 IRF4 IRF7 JAG1 JUN JUP KAT2B KDR KLF4 KLF5 LEF1 LMO2 LTF MAZ MCPH1 MEIS1 MITF MLXIPL MMP3 MYB MYBL2 MYC MYCN MYOG NANOG NF1 NFE2L2 NFKB1 NFKB2 NKX2-1 NKX3-1 NR1D1 NR1H2 NR1H4 NR1I2 NR1I3 NR2C1 NR2C2 NR3C1 NR4A2 NR5A2 NRF1 PA2G4 PARP1 PAX5 PAX6 PBX1 PDX1 PES1 PGR PHOX2A POU1F1 PPARA PPARG PRDM1 PRKCA PTEN RAD9A RARA RARB RARG RB1 REL RELA REST RUNX2 SLC22A1 SNAI1 SNAI2 SOX18 SOX2 SOX6 SOX9 SP1 SP3 SPIB SREBF1 SREBF2 SRF SRY STAT1 STAT4 TAL1 TCF7 TEAD1 TFAP2A TFAP2C TFAP2E TGFB1 TLR2 TLR4 TLR7 TLX3 TNF TP53 TP63 TP73 TWIST1 VAV1 VDR VHL WT1 YBX1 ZBTB16 ZEB1 ZNF202 ZNF300
Column: pone.0125222.s008.xls-Sheet1-Unnamed_1
Caption: interactions between TFs. The total number of literature-supported interactions between TFs was 671 observed (**S7 Table**)  The 671 TF-TF pairs.(XLS)  Click here for additional data file

Genes (132): ADAR AHR AKT1 AKT2 AKT3 BACH1 BCL6 BRCA1 CBFB CCND1 CDCA7L CDKN2A CDX2 CEBPA CEBPB CEBPG CREB1 CTCF CTNNB1 DDX5 E2F1 E2F2 E2F3 E2F5 E2F6 EGFR EGR2 ELF1 ELF4 ELK3 ERF ERG ESR1 ETS1 ETV6 FANCD2 FOS FOXO1 FOXO3 FOXP3 GATA6 GLI1 GTF2B HDAC4 HES1 HIF1A HMGA1 HMGA2 HNRNPK HOXA5 HOXB7 HSF2 ING1 JAG1 JUN KLF13 KLF15 KLF4 KLF5 LIN28A LITAF LMO2 MAX MCPH1 MECP2 MEF2D MEIS1 MITF MMP3 MTA1 MYB MYC MYCN NFATC1 NFE2L1 NFIA NFIB NFIC NFIX NFKB1 NOTCH1 NR1I2 NR4A2 NUCLEOLIN PA2G4 PDLIM7 PITX3 PPARA PPARG PPP3R1 PRDM1 PTEN PURA RARG RB1 RBL1 RBMS1 RELA REST RFX4 RUNX1 RUNX3 SFPQ SMAD1 SMAD2 SNAI2 SOX4 SP1 SP3 SP4 SPDEF SPI1 SRF STAT1 STAT3 STAT5A TBP TEAD1 TFAP4 TGFB1 TLR2 TLR4 TOPORS TP53 TP63 TRIM32 USF2 VHL WT1 XBP1 ZEB1 ZEB2
Column: pone.0125222.s009.xls-Sheet1-Unnamed_1
Caption: two miRNA target databases and obtained 288 pairs between 131 miRNAs and 136 TFS (**S8 Table**)  The 288 miRNA-TF pairs between 131 miRNAs and 136 TFs.(XLS)  Click here for additional data file

Genes (127): AGO2 AKT1 AKT2 AKT3 AR ASH1L BCR BMP2 BMP4 BMP6 BPIFA1 BRCA1 BRD2 CCND1 CDKN2A CDX2 CEBPA CEBPB CREB1 CTCF CTNNB1 DDX5 E2F1 E2F3 EGFR EGR1 EGR3 EP300 ESR2 ESRRG ETS1 ETS2 ETV5 EZH2 FLI1 FOSL1 FOXA1 FOXA2 FOXJ1 FOXM1 FOXP3 GATA1 GATA3 GATA4 GNRH1 HDAC4 HIF1A HMGA1 HNF1A IFNB1 IFNG IL1B IL2 IL4 IL6 IRF1 IRF6 JAG1 KAT2B KDM2A KLF2 LEF1 LIN28A LIN28B LMO2 MAX MECOM MECP2 MITF MYB MYC MYCN MYF5 MYF6 MYOD1 MYOG NFIB NFKB1 NKX2-5 NR0B2 NR1H4 PDLIM7 POU2F1 POU5F1 PPP3R1 PRKCA PTEN REL RELA REST RUNX1 RUNX2 RXRA SIX1 SMAD3 SMAD4 SNAI1 SNAI2 SOX10 SOX2 SOX9 SP1 SPI1 SRSF1 STAT3 TCF3 TCF4 TGFB1 TLR2 TLR4 TLR7 TLR8 TLX1 TLX3 TNF TNFSF12 TP53 TP63 TP73 TRIM32 TWIST1 VHL XBP1 YY1 ZBTB16 ZEB1 ZEB2
Column: pone.0125222.s007.xls-Sheet1-Table_6_The_650_TF-miRNA_pairs_between_154_TFs_and_175_miRNAs
Caption: supported experimentally. In total, we obtained 650 relationships between 154 TFs and 175 miRNAs (**S6 Table**)  The 650 TF-miRNA pairs between 155 TFs and 175 miRNAs.(XLS)  Click here for additional data file

Paper: PMC4416930
